Paper: PMC12807854
Gene lists read by software from the paper's tables and supplementary files (Rummagene). Names were converted to human gene symbols, whatever the organism studied; row order is not kept.

Column: 41588_2025_Article_2421.nxml-Table_2-Protein
Genes (8): APOF, FARSA, CCN4, IGFBP6, LPL, LEP, APOA4, NMI

Column: 41588_2025_2421_MOESM2_ESM.xlsx-Supplementary_Table_1-Unnamed_6
Genes (852): KLHL41, ZP4, IL18, DNAJC9, CD40, FIS1, GJA8, FCRL5, LTBR, TNFSF8, JPT2, CXCL5, RBM25, SSB, MME, LYN, ABHD14B, CRYM, HSDL2, MAMDC2, CYP24A1, ARHGEF1, FCGR2A, SNAP25, IKZF2, SSNA1, ERI1, MTIF3, COL1A1, NTRK2, STX6, PAGR1, PLEKHO1, ITGB2, TNFSF12, SIRPA, MFGE8, NUDT10, LRCH4, AKR1C4, VIT, DNPH1, BHMT2, COQ7, NT5C, ITGA2, PROC, AAMDC, FOLH1, VSIR, COL5A1, TBCB, DPY30, CHIT1, NPC2, PDIA5, ADAM15, DNER, CRKL, PAXX, NPHS1, NEDD4L, INHBB, ADA, TPSG1, ARID4B, ACE2, OXT, MAP2K6, GPC5, SPARCL1, PTPN9, FTCD, SKAP1, BPIFB2, ADGRD1, IL1R1, TPSAB1, PTPRC, SNX18, RAB3GAP1, EPS8L2, PTN, PTPRB, CDSN, INPP5D, FGFBP2, SDK2, GFRA3, TINAGL1, PHOSPHO1, UPB1, TPRKB, SYT1, SLAMF6, GOLM2, IGFBP3, IL2RB, MECR, UROD, GATA3, NPPC, PTPRH, NGFR, GIMAP8, GIPR, MMP13, THOP1, AGXT, PRCP, ISLR2, CNPY4, B4GALT1, MDGA1, CLMP, LRRC25, F9, GGCT, PRAME, IDO1, SPINK8, GLYR1, NCLN, MAPRE3, LAG3, GAL, TTR, HAO1, ERMAP, SKIC2, INPP5J, CSF1R, CD244, TIPE2, TRAF2, TOP2B, CALCB, RELT, FLT3, RIGI, CDK1, FNTA, TMPRSS11B, CR2, SPP1, BCL2, PILRB, FGF16, KLK12, TIMP2, HSD17B14, MORF4L1, TSPAN7, NUDT16, GATD3, TNFRSF1A, NFE2, NDRG1, CEACAM16, LRP1, FBLN2, GDNF, YJU2, DNAJB1, NSFL1C, RNASE6, PTPRK, CD6, COMT, CRIP2, CRELD2, PRDX1, NEFL, RBKS, COL6A3, IGSF9, MYH7B, PDIA2, DXO, PHACTR2, UPK3BL1, SEMA7A, FAM171A2, RAB11FIP3, ENO3, SMPDL3A, UBQLN3, VCAM1, RASGRF1, PRDX5, PSMG4, DAAM1, GGT1, CA5A, TPSD1, SCIN, CYB5R2, BCL7A, AXL, PDCD6, CNTN1, POLR2A, ARHGEF12, PLSCR3, GCC1, CD27, UBXN1, LRTM1, SCGB1A1, WIF1, PARK7, YY1, DPP4, IDUA, WDR46, YOD1, AIF1, ZNF830, FGFBP1, COL18A1, ECHS1, LGALS9, BCR, HS1BP3, CLEC3B, ACVRL1, HDGFL2, MEPE, CES1, AMBP, OBP2B, NTF4, CXCL6, PCNA, TNFRSF9, TSC22D1, DNAJA1, PEBP1, GCLM, HS6ST2, GHR, KRT17, PRKAR2A, C9orf40, COL4A4, PSME1, SUOX, CRLF1, CCN3, ACP6, USP28, NAAA, CRISP2, P4HB, OLFM4, PCBP2, BOC, TNFRSF10B, ASGR1, IL21R, ALDH2, MUCL3, EIF4EBP1, CTSB, NCAN, PCBD1, OXCT1, CCL8, HAVCR1, SERPINA5, ALMS1, ANKRA2, CR1, BCAN, TNFRSF11B, TP53I3, FKBP7, CASP8, NIT2, AMBN, FABP4, CRIPTO, CNP, DLL1, WFIKKN1, CEBPB, GUCA2A, PDGFC, SMS, MAP3K5, CHP1, PAG1, CFP, CHRDL2, ASAH2, GLA, DECR1, SCAMP3, ADGRE2, GALNT5, S100A13, LDLR, DDT, CD163, GYS1, CDON, RBPMS2, SORD, SMOC2, PENK, DDX4, CSF1, FAP, DLK1, PEPD, IPCEF1, RANBP2, SUGT1, PSTPIP2, SCG2, MRC1, SPRR1B, APEX1, IST1, NAMPT, FABP5, MMP3, PNMA2, FOLR2, LEFTY2, GNAS, SPESP1, PPP3R1, TIA1, ENSA, OSTN, KEL, PGR, MAMDC4, AKT1S1, HNRNPUL1, THPO, SCRN1, FAS, PSMC3, GART, WWP2, PLIN1, RAB39B, PARD3, IFNGR1, MARS1, TFF1, TBCC, HSD17B3, EGFR, NAP1L4, S100A14, TFRC, TNFRSF10A, PTRHD1, RNF31, L3HYPDH, CRELD1, HEXIM1, NT5E, PSMA1, CLGN, MYOC, EPN1, TEF, RASSF2, IGFBP1, HBEGF, FEN1, PAFAH2, CD46, NPTX1, SOWAHA, IL3, CDHR5, PPP1R14D, RANBP1, ABRAXAS2, C1QA, OGFR, PRKG1, TGFB2, CD8A, CNTN5, SPRING1, FYB1, LSP1, NFAT5, KIT, IMPACT, ISM1, CXCL16, TNFRSF1B, TMOD4, BAG4, TMSB10, LAMTOR5, CARHSP1, CXADR, PAEP, COL4A1, NMRK2, RNASE1, SPINK6, GPHA2, CLSPN, TGFBR2, TOP1MT, PLA2G7, COL9A2, THTPA, COL2A1, RAD51, GLB1, CC2D1A, EPHA1, CLPP, RGMB, ADGRG1, GLO1, STOML2, PSAPL1, EPHA2, IFNL1, MZT1, ACP1, ACRV1, PLA2G10, GPR101, KLRC1, TNFRSF19, BST2, GRK5, DDHD2, TNC, CDHR2, IVD, MAX, ZNRF4, SIRT2, SETMAR, GPR158, SFRP4, LTA, F11, RELB, CD3E, IGBP1, ARG1, CLSTN3, IRAK1, ACY1, ELAC1, ACAN, CDH4, SCGB2A2, SIGLEC1, NT5C3A, PXN, PFKFB2, SORCS2, CNDP1, PPP2R5A, PLA2G1B, HRC, ATP5F1D, PRKRA, EPHA4, PARP1, KLRD1, COL15A1, SEZ6L, CPTP, LONP1, JMJD1C, TOR1AIP1, IGFBP2, IGDCC4, PLAT, KLK10, GABRA4, PRSS8, IL20RB, DENR, ZNRD2, ITGB1, ADD1, PTPRS, AK1, SCARF1, SULT2A1, FUS, SH2B3, STC2, PKLR, MLLT1, NBL1, LRG1, DNAJC6, ATRAID, C1S, GRHPR, GP1BA, RAB10, SAG, EVPL, SERPINB6, DKK3, PLXNB3, TBC1D17, CPM, CBS, CHCHD10, MNDA, NPM1, HCLS1, NUBP1, CEP290, NOMO1, IZUMO1, EGLN1, BACH1, ITGB5, ENPP5, PSME2, CTRC, SEC31A, MRI1, MAVS, CD300LF, BCHE, PTPRR, IL18BP, CCL21, HS6ST1, BEX3, LAMP2, SERPINA4, EPO, NTF3, DNAJB2, BACC1, HMMR, GSTA3, SYNGAP1, USP8, CDC37, IQGAP2, CERT1, ARSB, ERBB4, CD4, GZMA, CDC123, NIT1, CRYZL1, TIGIT, ERBB2, SPINT2, SART1, NUMB, JCHAIN, CDCP1, KAZALD1, SRP14, KITLG, SMAD2, ITIH3, UBE2B, VTA1, TCP11, KIRREL2, ECSCR, CCL17, CIRBP, PLPBP, HMOX1, SH2D1A, FGF23, ST13, MARCO, RET, BDNF, GADD45B, HMBS, ADH4, PPP1R2, NADK, CTSS, MORF4L2, VAMP8, LAMA4, SOD2, MATN3, VWC2, BMP4, PDCL2, RIDA, IGF2R, AMOTL2, DCLRE1C, ARFIP1, GTPBP2, ATP6V1G1, GRIN2B, CST1, CA4, SCPEP1, IL31RA, ANGPT1, CKB, DDI2, PTGDS, ATP5IF1, ASPN, PHYKPL, DAB2, NRP1, EDA2R, FSTL3, CLASP1, SERPINA1, ACP5, CD5L, PRELP, IGHMBP2, PLXNA4, FURIN, SUSD1, CMC1, KLK14, BLMH, MYL1, XIAP, FGR, AOC1, BAG3, ENPP7, FOXO1, GZMB, CD2AP, ITIH1, CD72, KLK7, GOT1, IL36R, VWA1, DCXR, ARNT, FRZB, CCL22, RGCC, TMCO5A, SCGB3A1, ADGRE1, DSCAM, ZFYVE19, PRDX2, HMCN2, EFCAB14, SCARF2, TREH, GKN1, TRIM24, TNFAIP8, CTF1, NCS1, LPL, BRD2, MED21, CEP43, CFC1, ANPEP, EGF, ENO1, CST3, CSPG4, SEPTIN8, HGS, TMED8, ATP1B3, CPAP, DUOX2, SELENOP, VWA5A, GFAP, ACE, SMC3, ACY3, SEMA3F, DRG2, CCL11, ESAM, PCDH17, KYNU, PTTG1, TIMP3, OGA, EHD3, NRCAM, ARF6, FXN, PTPN6, PAIP2B, GAPDH, CD300LG, SCLY, IFNLR1, CST6, COL9A1, GRSF1, ZBP1, ATG4A, MPRIP, CDC27, PFDN2, HDAC8, NAGK, ADAMTS15, INHBC, CASQ2, ACOT13, ADA2, COPE, SNX15, CCL25, EBAG9, DMP1, DCC, FCRL3, CDA, CTSV, C2CD2L, GAGE2A, METAP1D, SELP, CPXM2, CENPF, ICAM3, TLR4, TPM3, RARRES1, DTYMK, LTBP2, GPRC5C, MZB1, NXPE4, LAT, CDNF, SPAG1, PALM3, BTLA, IL25, ACSL1, AP3S2, NAPRT, EIF2AK3, PSMD1, IGFBPL1, GALNT7, RGMA, SMAD5, ART5, ENTPD6, MRPS16, AXIN1, SUSD5, STC1, NOP56, MIF, CHI3L1, GCG, PLA2G15, FUT8, DCTN1, ANXA3, SSC4D, MSTN, SLITRK2, AFP, NAA80, LEP, IGF2BP3, HNMT, ERCC1, NXPH3, DPP10, OMD, TNFSF11, TNFRSF13B, DHODH, GAST, SEMA4C, HBQ1, IL10, EDIL3, NHLRC3, PILRA, SLIRP, MTHFD2, FGL1, EGFL7, CHLSN, SPTBN2, PSMG3, SNU13, NECTIN1, GM2A, RTKN2, TMEM106A, MTPN, GDF15, PSMD9, GBP6, BSND, BTN2A1, DSG3, ALDH1A1, AHCY, FADD, WFDC1, RBP7, RRP15, KLK13, CRACR2A, RBP5, EIF2S2, ATXN3, HSPG2, SNAP29, RGL2, TET2, SCARA5, GH2, RTBDN, CHRDL1, PCYT2, VSIG4, BMPER, CEACAM18, CDK5RAP3, SCGB3A2, TBC1D5, MEGF10, IDI2, PTPRZ1

Column: 41588_2025_2421_MOESM2_ESM.xlsx-Supplementary_Table_2-Unnamed_1
Genes (88): IL1B, LPCAT2, KITLG, FNDC1, KLRD1, CCL25, TREH, PRELP, CXCL10, ENO1, SERPINA11, C3, CAPG, IGFBP6, CA2, CCL17, ANGPT1, LBR, SEMA4C, HBEGF, CCL8, CXCL8, S100P, LEP, ANXA2, SSC5D, NCF2, FARSA, S100A12, CCN4, BLVRB, NMI, MPRIP, CCL19, PEBP1, RARRES2, FOS, NXPH3, GAL, CXCL13, EIF5A, GOLM2, BAX, TNFSF12, LPL, LGMN, CCL11, PRCP, NAP1L4, APOA4, CA1, SERPINB1, HK2, KIR2DS4, SORD, RBPMS, UFD1, CCL27, GBP1, AHSP, EDIL3, HAGH, MSLN, BGLAP, HS6ST1, APOF, RNASE3, CES3, LAT, CXCL6, SNRPB2, GLB1, BMP4, CCN1, GPA33, CLC, CXCL3, KLK13, SCPEP1, CXCL5, IL10, OGN, PADI2, CCL13, GHRL, CXCL17, ASPN, TCL1A

Column: 41588_2025_2421_MOESM2_ESM.xlsx-Supplementary_Table_4-Unnamed_2
Genes (391): KRT6C, CD55, SPINK4, GLRX, ALPP, DKKL1, CCL16, LPO, ELAVL4, ZP3, TCN1, CTSS, F7, VTCN1, AOC3, CDC27, ADGRD1, SPINK5, PILRB, CRELD2, PVALB, MLN, CA6, PON3, GID8, GALNT5, ANG, SIGLEC10, HGFAC, SPARCL1, NID1, EXTL1, CEP112, SPINK6, CDH17, PTPRH, PI16, CLEC4C, CCL8, SLURP1, PCDHB15, IL12RB1, DTD1, ART3, SGSH, ORM1, FCRL3, CNTNAP4, KLK1, MAN2B2, ERBB4, ENPP5, MEP1B, C6orf58, THY1, HBQ1, LRIG1, CCL24, TMPRSS15, IL6R, PINLYP, TPSAB1, SH3BP1, CHL1, COL28A1, ID4, CPQ, DPP7, SMPDL3A, GNLY, CLEC5A, LRG1, TOP1, CRYGD, ARSA, ULBP2, GAS6, FCRL5, PTGR1, PDZD2, PXDNL, CD40, ECHDC3, NCAM2, GORASP2, RARRES1, S100P, SERPINI2, GSTT2B, GHR, ALPI, HIP1R, CDH6, LAMP3, CDHR5, BPIFA2, DNAJC21, CHI3L1, MAPKAPK2, NOTCH2, VEGFA, LRRC37A2, ARSB, CFHR4, DLL1, FUT8, KLRF1, SPINK2, KIR2DL3, CRYBB2, SNX15, SERPINA12, CLEC4D, PADI4, CNDP1, DKK4, PNLIPRP1, LAIR2, CD27, ADH1B, DPEP1, IL6ST, ADAMTSL5, C8B, DXO, IL7R, TNFRSF10C, NAPRT, APOC1, LRRN1, TCN2, BRSK2, ADGRB3, SHMT1, FOLR3, ACY3, VNN1, ADGRG1, COL2A1, VSIG10, CCN2, SIGLEC8, OBP2B, F12, PSAPL1, HYAL1, RNASET2, RNASEH2A, OSMR, KLB, FBLN2, NID2, ACP6, CNPY4, CD109, PRR4, CEACAM21, PHYKPL, SPINT3, CTSB, LGALS8, MBL2, CDH5, SLIT2, DBH, KAZALD1, PDCD6, CPM, PILRA, EPGN, PAEP, PTPRM, SIGLEC5, FCGR3B, UNC5D, PON2, PYDC1, GM2A, OLFM4, BATF, VMO1, SFTPD, KLK4, TNFRSF19, FAM3B, ACE, CRISP3, QSOX1, WFIKKN1, ADGRE1, GC, SCLY, CRELD1, CELA2A, BTN3A2, KEL, HSD17B14, CSTB, ERBB2, LILRA2, HSPA2, EGF, M6PR, FGFBP2, CPOX, VIT, OSCAR, ENO2, BLMH, GPC5, TLR1, KLK7, MUC2, TNFRSF10B, SNCG, COL5A1, SIRPB1, CEBPA, ENPP7, VSTM1, MANSC4, FAP, ECHS1, LYZL2, CDH1, LILRB5, CCL15, CD300LF, GSTA1, IL18, CXCL11, LBP, MEGF10, ACTN4, SIGLEC9, MMP3, CA5A, MME, NPHS1, SIRPA, ICAM5, PEAR1, DOC2B, SCARF1, CPPED1, CRTAC1, CCN3, IL18R1, PLB1, HBZ, COMP, SSB, MIA, CCN4, ANXA11, LECT2, CSPG4, CLEC12A, UMOD, TREH, GBP4, PZP, SLITRK6, CTSC, ACRBP, ELOB, CNTN2, CD93, GGACT, INSL4, FUCA1, OPLAH, WFDC12, APOM, IL36R, NAAA, LTA, HPCAL1, HDDC2, IL22RA1, FCAR, C9, BTC, TSPAN8, FCER2, CD86, TNN, SERPINB8, TAX1BP1, CLEC10A, CEACAM1, APEX1, CD300C, RNASE10, CNTN3, KLRD1, CHIT1, KIR3DL1, CA13, MST1, PRSS27, ASAH2, BST1, RETN, SELE, SERPINA4, HSPB1, CCL3, AMBN, EFEMP1, LY6D, LILRB2, CDH23, CD300A, BPIFB1, MRPL28, PVR, RBP5, WIF1, LILRB1, TNFRSF10A, CPXM1, CRISP2, LILRA6, MSMB, HRAS, APOBR, IFNGR2, KLK8, FCGR2B, FAM3D, CHGB, CD6, CTRC, C1S, CD276, LEFTY2, CLPS, CD33, ITGA2, PDGFRB, CEACAM8, CYB5R2, TREM2, EPCAM, CDCP1, KIRREL2, COMT, CA3, SEMA6C, LGALS9, TFPI, PGLYRP4, AMY2B, CTSH, KYAT1, C1QTNF9, CGREF1, LCN15, PSCA, GGT1, CCL14, LHPP, CST5, F3, OXT, CSF2RB, IL31RA, SAA4, AMY2A, PSRC1, FCRL2, PLA2G2A, SCN4B, ABHD14B, LRP11, FOLR2, SELL, CLEC6A, QPCT, KLK12, CAPG, MMP1, INSL3, SERPINA5, TACSTD2, LCP1, DDC, PM20D1, TPMT, PRG3

Column: 41588_2025_2421_MOESM2_ESM.xlsx-Supplementary_Table_4-Unnamed_3
Genes (385): COL2A1, LRRN1, ERBB2, CHIT1, COL5A1, TOP1, LRRC37A2, EPCAM, CD55, BTN3A2, MAPKAPK2, CTSC, DPEP1, SNCG, KIRREL2, TPMT, KLK4, LBP, MMP3, FCER2, CD300C, PI16, AMY2A, ENPP7, CD300A, ACE, HSPB1, PSRC1, SH3BP1, HSPA2, WIF1, ALPI, CD40, BLMH, CRELD1, ELOB, ORM1, FOLR3, LEFTY2, CDH17, APOM, CDH5, SELE, HIP1R, ERBB4, C6orf58, GSTT2B, OSMR, CCN4, VIT, CEACAM21, SLIT2, CELA2A, CEACAM8, SGSH, OXT, KIR3DL1, SPINK6, LAIR2, CRYGD, C1QTNF9, OSCAR, MLN, GGT1, TSPAN8, CD33, PAEP, SERPINI2, FCGR2B, CLEC4D, SHMT1, PILRB, SPINT3, PLB1, APOBR, PON3, CRISP3, FAM3B, ICAM5, TPSAB1, VNN1, EFEMP1, IL36R, KAZALD1, M6PR, PADI4, SERPINA5, PM20D1, KLK8, FOLR2, C8B, CTSH, PILRA, GID8, UNC5D, ITGA2, BRSK2, CD300LF, RBP5, SMPDL3A, ECHDC3, CTSS, GLRX, TNFRSF10C, EGF, TLR1, TCN1, CA5A, CSF2RB, DBH, SLURP1, RETN, CD276, GHR, PTPRM, SAA4, NID1, COL28A1, LPO, ALPP, CPPED1, PSAPL1, IL18, SIGLEC9, ADH1B, VTCN1, CXCL11, AMBN, LHPP, CNDP1, SPINK5, APEX1, CAPG, CRTAC1, ANXA11, NAAA, MEP1B, ADGRE1, CHI3L1, CPM, NID2, RNASEH2A, SIGLEC8, ID4, APOC1, COMP, CA3, ACRBP, PYDC1, SIGLEC10, CDC27, CPXM1, LCP1, PRSS27, KEL, IL6R, ANG, FAP, PCDHB15, CDH1, INSL4, FCRL5, CDH23, KYAT1, GSTA1, BPIFB1, FBLN2, CD27, FCRL2, CFHR4, TACSTD2, LILRA2, PXDNL, CGREF1, SIRPB1, NAPRT, ART3, ULBP2, CNTN2, LGALS9, CNTNAP4, GAS6, THY1, CHGB, F3, DDC, CEBPA, CLEC6A, DOC2B, HYAL1, F7, IL18R1, HRAS, LRIG1, ADAMTSL5, AOC3, LILRA6, CPQ, SPINK2, ACTN4, LILRB1, PTGR1, PRG3, ABHD14B, IL12RB1, VMO1, SERPINA4, LGALS8, PTPRH, PDZD2, KLB, CSPG4, CDHR5, CPOX, MMP1, CD6, HBZ, LTA, MAN2B2, SCARF1, PEAR1, TCN2, OLFM4, ARSB, KLRF1, HPCAL1, PGLYRP4, MBL2, FCGR3B, CLEC5A, BST1, S100P, CSTB, MEGF10, NOTCH2, DPP7, GORASP2, COMT, CCN2, CCL8, ENO2, PINLYP, LCN15, ASAH2, CLPS, CD86, IFNGR2, ECHS1, IL31RA, CLEC4C, PNLIPRP1, GPC5, CCL24, LILRB2, TNFRSF19, C9, HGFAC, PDCD6, LRP11, F12, GGACT, OPLAH, FAM3D, ENPP5, FCAR, IL22RA1, TNFRSF10B, CA13, EXTL1, CST5, PVR, SERPINA12, ADGRD1, TFPI, LECT2, CEACAM1, CEP112, CNTN3, SSB, C1S, WFIKKN1, GC, GALNT5, PHYKPL, CD109, HBQ1, BPIFA2, ACP6, CRISP2, TMPRSS15, IL6ST, ARSA, GM2A, VSIG10, KLRD1, LILRB5, ADGRG1, MANSC4, SPINK4, PDGFRB, PLA2G2A, DLL1, OBP2B, LYZL2, CLEC10A, DTD1, CA6, CNPY4, SCLY, RNASET2, SNX15, QSOX1, FCRL3, MRPL28, SERPINB8, TNFRSF10A, CDCP1, CRELD2, CDH6, VEGFA, MME, CRYBB2, BTC, GBP4, TREH, CTRC, CTSB, SCN4B, CCN3, LRG1, CD93, NPHS1, SEMA6C, RARRES1, LY6D, BATF, UMOD, DKKL1, ACY3, DKK4, CHL1, HSD17B14, LAMP3, PRR4, IL7R, SPARCL1, KIR2DL3, ELAVL4, KRT6C, KLK1, ZP3, MUC2, PON2, NCAM2, FUT8, RNASE10, WFDC12, SLITRK6, FGFBP2, TAX1BP1, DNAJC21, FUCA1, TNN, DXO, CYB5R2, CLEC12A, PVALB, ADGRB3, MST1, SIRPA, INSL3, HDDC2, MIA, GNLY, SELL, AMY2B, PZP, KLK12, TREM2, EPGN, QPCT, VSTM1, PSCA, SFTPD, KLK7

Column: 41588_2025_2421_MOESM2_ESM.xlsx-Supplementary_Table_6-Unnamed_2; 41588_2025_2421_MOESM2_ESM.xlsx-Supplementary_Table_6-Unnamed_3
Genes (37): CRYBB2, DNAJC21, CPOX, EPCAM, PSRC1, IL18, C9, MRPL28, CDC27, MANSC4, OPLAH, HRAS, EPGN, KRT6C, CNTNAP4, ANXA11, DXO, CEP112, BATF, HIP1R, MST1, CEBPA, ID4, GORASP2, ELAVL4, SSB, CA13, CD93, AMBN, CEACAM8, TSPAN8, INSL4, HSPA2, EFEMP1, GID8, LRRC37A2, ACTN4

Column: 41588_2025_2421_MOESM2_ESM.xlsx-Supplementary_Table_7-Unnamed_2
Genes (355): LECT2, AMY2B, CCL15, PLA2G2A, CD300A, CST5, TPSAB1, ADGRG1, FCRL2, SLURP1, BTC, CSTB, KYAT1, OBP2B, APEX1, LAMP3, RNASET2, CLEC5A, LTA, DTD1, TPMT, LHPP, DBH, IL7R, KAZALD1, CA3, SIRPB1, CD40, ALPI, PHYKPL, LY6D, MME, CCL14, CCN3, ADGRD1, APOBR, GSTT2B, SPINK4, CHGB, SCN4B, LRRN1, TREH, NCAM2, HBZ, FUCA1, DLL1, CDH5, CD300LF, TNFRSF10B, FAM3B, CD6, FCGR3B, CCL24, CHIT1, ACE, CFHR4, ORM1, CYB5R2, CD33, FCGR2B, SCLY, SPINK2, NID1, RARRES1, CPQ, ELOB, PNLIPRP1, SERPINA4, MBL2, SIRPA, LRG1, ERBB2, ERBB4, ACY3, VEGFA, CD27, DKKL1, HSPB1, SELE, NPHS1, CRELD1, C8B, QPCT, C1S, CDH17, CNPY4, NAAA, MEP1B, RNASEH2A, CEBPA, CDHR5, ANG, KEL, NOTCH2, COMT, ENO2, F7, PRSS27, ADGRB3, TACSTD2, CPXM1, TNFRSF19, PTPRM, GLRX, CCL3, SERPINA12, MMP1, INSL3, GPC5, LPO, HPCAL1, PRR4, ECHS1, PSAPL1, BRSK2, DKK4, CLPS, ARSB, TCN1, F12, WIF1, LCN15, VNN1, SHMT1, SELL, CHL1, FCRL5, VIT, CRELD2, RETN, MAPKAPK2, PINLYP, CXCL11, PSCA, CD86, IL18R1, FUT8, LILRA2, AMY2A, ART3, GALNT5, FOLR3, CSPG4, DOC2B, LRIG1, CRISP2, ICAM5, CELA2A, CEACAM1, F3, TNFRSF10C, MMP3, TREM2, KLK8, TLR1, LILRB2, VMO1, LGALS9, CCN2, LAIR2, NID2, RBP5, PLB1, CTSC, SIGLEC10, COMP, KLK7, PILRB, GHR, CCL16, CD276, LRP11, NAPRT, HBQ1, COL28A1, CSF2RB, C1QTNF9, M6PR, KLRD1, GNLY, PON2, RNASE10, PON3, CNTN2, CTRC, SPINK5, BPIFA2, CTSB, IFNGR2, CTSH, PDZD2, KIR3DL1, OSMR, ULBP2, SEMA6C, MLN, WFDC12, BST1, BPIFB1, DPEP1, SLITRK6, CTSS, LCP1, CHI3L1, S100P, KIRREL2, ENPP5, CCL8, LILRA6, PEAR1, CDH23, CRISP3, HGFAC, CLEC12A, CD55, CPM, PAEP, GAS6, CEACAM21, SPINT3, FCRL3, CDH1, CRTAC1, MEGF10, TNFRSF10A, TOP1, FAM3D, ABHD14B, CLEC4C, CPPED1, CRYGD, KLK12, ECHDC3, SERPINI2, MSMB, ALPP, GBP4, IL6ST, LILRB5, LYZL2, CNDP1, FOLR2, CNTN3, OSCAR, PCDHB15, HSD17B14, ENPP7, CDCP1, SFTPD, DDC, VSIG10, VTCN1, ADH1B, CLEC4D, GC, FCER2, SMPDL3A, PGLYRP4, ASAH2, QSOX1, KLB, SIGLEC8, C6orf58, LBP, UNC5D, CD109, APOC1, FBLN2, ARSA, CLEC10A, GGACT, DPP7, IL31RA, HDDC2, ADGRE1, SNCG, VSTM1, BTN3A2, KLRF1, PILRA, SPINK6, CLEC6A, WFIKKN1, FGFBP2, ACP6, CCN4, PRG3, PI16, GM2A, GSTA1, IL12RB1, KIR2DL3, IL6R, SPARCL1, MIA, LGALS8, CA6, SAA4, PXDNL, IL22RA1, SGSH, IL36R, SERPINA5, PVR, OLFM4, FCAR, SNX15, KLK4, SLIT2, PTGR1, BLMH, OXT, PTPRH, EGF, CD300C, TAX1BP1, SH3BP1, AOC3, ACRBP, PDCD6, KLK1, CAPG, MAN2B2, TMPRSS15, PM20D1, LEFTY2, UMOD, MUC2, CGREF1, HYAL1, LILRB1, COL5A1, ZP3, THY1, PZP, TCN2, GGT1, PYDC1, ITGA2, SIGLEC9, SIGLEC5, SERPINB8, FAP, PDGFRB, EXTL1, PADI4, CDH6, COL2A1, APOM, CA5A, ADAMTSL5, TNN, TFPI, SCARF1, PVALB

Column: 41588_2025_2421_MOESM2_ESM.xlsx-Supplementary_Table_7-Unnamed_3
Genes (349): AOC3, CNTN3, LCN15, CXCL11, CAPG, KLK12, ANG, EGF, FCGR2B, ACP6, QPCT, TACSTD2, ALPI, SNCG, SNX15, ADGRB3, ENPP5, CFHR4, ALPP, KLRD1, PLB1, CPM, DTD1, SFTPD, MEP1B, KLRF1, KAZALD1, SPINT3, FCAR, PI16, RARRES1, CD109, CCL8, F7, NAAA, RBP5, C6orf58, MLN, WFIKKN1, OLFM4, IL6ST, CD300A, SLIT2, CRTAC1, BPIFB1, CSPG4, IL36R, OSMR, F3, FCRL3, SCARF1, PRSS27, BST1, LILRA2, PSCA, GNLY, CRISP2, LGALS9, TNN, LRG1, SELL, DLL1, CEACAM21, ACY3, GM2A, CTSH, KEL, ITGA2, SPARCL1, FCER2, ADGRE1, DOC2B, CNDP1, VIT, LYZL2, GSTT2B, CD86, APOC1, WFDC12, CLEC6A, VSIG10, SPINK2, QSOX1, RETN, TNFRSF10C, SERPINA12, VSTM1, FUCA1, F12, CCN2, GSTA1, LAMP3, CHI3L1, APEX1, SH3BP1, SCLY, PILRB, CDH5, DDC, PYDC1, PVR, FOLR2, LAIR2, CEACAM1, ADGRG1, IL6R, LILRB5, MUC2, OXT, CELA2A, TREM2, CLEC5A, RNASE10, ARSA, CA3, CTSS, ARSB, RNASET2, CNTN2, CD6, CST5, SPINK5, SLURP1, CDH1, SERPINA5, HBZ, CPPED1, CPXM1, CD300C, ABHD14B, SEMA6C, GBP4, LRP11, PCDHB15, NOTCH2, KLB, IFNGR2, MAPKAPK2, SIGLEC9, FBLN2, SIGLEC8, ZP3, HSD17B14, CTRC, PSAPL1, KLK4, CCN4, PGLYRP4, HPCAL1, CSF2RB, HBQ1, PNLIPRP1, LRRN1, VTCN1, MAN2B2, SERPINA4, PLA2G2A, FAP, ECHDC3, ORM1, CRELD1, CDH17, COL2A1, MME, CD33, VMO1, SIGLEC10, IL12RB1, CD27, S100P, ERBB2, PRG3, HGFAC, PDZD2, ENPP7, PXDNL, SERPINI2, TNFRSF10A, CNPY4, INSL3, FCRL5, ADH1B, COMP, CPQ, KIRREL2, CEBPA, RNASEH2A, CD40, APOBR, GGT1, MEGF10, SGSH, IL22RA1, ADGRD1, DPEP1, PTPRM, LILRB2, PM20D1, PRR4, CLEC4C, GPC5, PDCD6, CCN3, CGREF1, TNFRSF19, LY6D, CHGB, CLEC10A, LPO, KLK8, CTSB, CLPS, ASAH2, TAX1BP1, PEAR1, CLEC12A, PADI4, CRISP3, GGACT, BLMH, DBH, SPINK6, MMP1, LGALS8, CRELD2, SPINK4, ART3, PHYKPL, GALNT5, LTA, BPIFA2, IL7R, PILRA, WIF1, NCAM2, ICAM5, TFPI, PTGR1, SIRPB1, SELE, THY1, SMPDL3A, KLK7, BTN3A2, DPP7, LILRA6, LRIG1, CD276, MMP3, IL18R1, COL5A1, CA6, COMT, FGFBP2, CHIT1, PDGFRB, CD300LF, HYAL1, KLK1, SLITRK6, CSTB, NID1, CDCP1, SHMT1, ERBB4, HDDC2, FCRL2, GAS6, AMY2A, KYAT1, NPHS1, GHR, PTPRH, EXTL1, LEFTY2, LBP, HSPB1, BRSK2, TNFRSF10B, UMOD, MBL2, PVALB, C1S, TLR1, DKK4, SCN4B, TCN1, CDH23, COL28A1, ELOB, LCP1, TPMT, TMPRSS15, CD55, APOM, GC, PAEP, CDHR5, VEGFA, TREH, PZP, CCL24, NAPRT, FAM3D, CYB5R2, OBP2B, TOP1, FCGR3B, CRYGD, KIR2DL3, PON2, ACE, LECT2, SAA4, CLEC4D, FUT8, UNC5D, CTSC, ULBP2, SIRPA, CDH6, PON3, SERPINB8, TPSAB1, LHPP, C1QTNF9, MIA, FOLR3, GLRX, ACRBP, TCN2, NID2, OSCAR, IL31RA, C8B, M6PR, DKKL1, FAM3B, BTC, ADAMTSL5, CHL1, VNN1, ECHS1, KIR3DL1, CA5A, LILRB1, AMY2B, ENO2, PINLYP

Column: 41588_2025_2421_MOESM2_ESM.xlsx-Supplementary_Table_8-Unnamed_2; 41588_2025_2421_MOESM2_ESM.xlsx-Supplementary_Table_8-Unnamed_3
Genes (58): PXDNL, HYAL1, CD27, RNASET2, TNFRSF19, EXTL1, SLIT2, AMY2B, TAX1BP1, NID1, THY1, CEACAM8, ERBB4, EGF, AMY2A, DLL1, ACRBP, KLRF1, CTSS, LAMP3, ARSB, CD40, CD93, CA3, LTA, DXO, KYAT1, HPCAL1, INSL3, CCN2, M6PR, CNPY4, BRSK2, ALPP, BATF, CELA2A, KEL, CDH23, FOLR2, BTN3A2, CD55, CTRC, COMP, ADGRG1, KAZALD1, DOC2B, HIP1R, ENO2, LAIR2, WIF1, GAS6, GSTA1, QSOX1, S100P, RNASEH2A, SEMA6C, CA13, UNC5D

Column: 41588_2025_2421_MOESM2_ESM.xlsx-Supplementary_Table_9-Unnamed_1; 41588_2025_2421_MOESM2_ESM.xlsx-Supplementary_Table_9-Unnamed_5
Genes (302): F7, CLPS, MEP1B, GPC5, CDH17, KLK12, HGFAC, RNASE10, LRRC37A2, FGFBP2, CTSB, BPIFB1, TREH, DDC, SPINK2, SAA4, LCP1, FCER2, TNN, SERPINB8, PEAR1, MAPKAPK2, GLRX, CRELD1, CA6, WFDC12, SIRPA, CNTN2, PTPRH, FCRL5, ART3, KLK7, TREM2, SIRPB1, CPM, NOTCH2, LILRB2, TNFRSF19, CLEC5A, APOC1, PDGFRB, OSMR, CD300A, CPQ, CRELD2, ICAM5, DBH, CST5, SELL, DTD1, RBP5, SPINK5, APOM, ADH1B, PTPRM, MMP1, KIR2DL3, LRRN1, LYZL2, CNTN3, ADAMTSL5, CLEC4C, CEACAM21, CCN4, KLK8, LPO, CHL1, GBP4, ORM1, FCAR, PSCA, PM20D1, VMO1, CCL8, GGACT, PRR4, GSTA1, GALNT5, CD300C, FBLN2, COMT, ULBP2, LRIG1, COL5A1, FOLR2, ADGRE1, TNFRSF10A, SERPINI2, NAPRT, LY6D, TNFRSF10C, FUCA1, ALPI, CHGB, LILRB5, GSTT2B, SPINT3, TOP1, COL2A1, FCRL2, PSAPL1, FCRL3, WIF1, LHPP, SCLY, THY1, SH3BP1, PILRA, PON2, GM2A, CLEC10A, CYB5R2, CHIT1, IL12RB1, LGALS9, LTA, MLN, CNDP1, HBZ, TFPI, UMOD, IL22RA1, KLRD1, FUT8, ACP6, CD33, TPMT, CDCP1, CD109, ECHDC3, SFTPD, KIR3DL1, IFNGR2, CLEC12A, COL28A1, PGLYRP4, CGREF1, NID2, PON3, CD40, MEGF10, CCL16, PTGR1, SNX15, CFHR4, CTSC, SCARF1, PLB1, NPHS1, SHMT1, KLK1, KLRF1, MBL2, KLK4, DPP7, LRP11, PILRB, CRISP2, BPIFA2, SERPINA4, LECT2, TMPRSS15, APEX1, CAPG, KAZALD1, HPCAL1, PYDC1, CHI3L1, OXT, MUC2, HDDC2, ZP3, PLA2G2A, PAEP, MANSC4, NAAA, FAM3D, SIGLEC8, DKK4, IL18R1, SLURP1, LILRA2, QPCT, CRYGD, CTSH, KEL, CPXM1, DKKL1, PDCD6, ARSA, CSF2RB, TNFRSF10B, ERBB2, IL31RA, ABHD14B, PZP, HSPB1, CXCL11, VEGFA, VTCN1, BTC, OBP2B, PVALB, KLB, CD6, TCN2, SGSH, PXDNL, PRSS27, F3, RETN, SLITRK6, CD276, PCDHB15, PRG3, TPSAB1, BST1, MAN2B2, CCL15, ADGRB3, IL6R, OSCAR, SPINK4, IL18, PNLIPRP1, ALPP, CRISP3, SIGLEC9, CDHR5, ADGRD1, CA5A, FCGR2B, APOBR, ENPP5, LCN15, ACE, ENO2, SIGLEC10, ECHS1, OLFM4, DPEP1, SERPINA12, KIRREL2, CA13, CRTAC1, CD86, LRG1, CDH6, F12, GGT1, PDZD2, CSTB, BLMH, VSIG10, ASAH2, LILRA6, PHYKPL, SNCG, TACSTD2, IL6ST, NCAM2, QSOX1, CTRC, PI16, CCL24, SMPDL3A, LBP, IL7R, PVR, GC, GHR, LILRB1, FCGR3B, PINLYP, MIA, LEFTY2, SELE, MME, CCL3, HSD17B14, SPARCL1, TCN1, MMP3, CEACAM1, MSMB, VNN1, AOC3, CDH1, GNLY, ENPP7, ITGA2, ACY3, VSTM1, GAS6, CCN2, CD300LF, CSPG4, SCN4B, LAMP3, C6orf58, CLEC4D, C1QTNF9

Column: 41588_2025_2421_MOESM2_ESM.xlsx-Supplementary_Table_11-Unnamed_2
Genes (150): COL2A1, MANSC4, GGT1, IFNGR2, PM20D1, KLB, IL7R, PILRA, APOBR, COMT, ART3, HGFAC, LGALS9, ADH1B, C8B, TCN2, CRELD2, PLB1, IL6R, DDC, FCER2, UMOD, F3, LBP, FOLR2, RNASEH2A, LCN15, CLEC10A, TAX1BP1, DTD1, ENPP5, VEGFA, ELAVL4, CRYBB2, ABHD14B, FCGR2B, SELE, MAPKAPK2, ORM1, PTPRM, GSTA1, CXCL11, SERPINI2, DBH, VTCN1, LTA, CTSS, TREM2, HYAL1, COMP, HSPA2, CEACAM21, CDH5, VIT, HBQ1, S100P, SSB, KEL, CD55, FGFBP2, IL31RA, FUCA1, FUT8, EXTL1, CNTN2, ITGA2, PLA2G2A, CPPED1, TOP1, SEMA6C, ERBB2, F12, RNASET2, FOLR3, GM2A, LRIG1, MLN, CD86, RETN, TREH, PI16, DNAJC21, FAM3B, ALPI, MUC2, CRYGD, PILRB, PVR, BTN3A2, CLEC6A, NOTCH2, MEP1B, NAPRT, NID1, HIP1R, GBP4, CEBPA, LYZL2, SCARF1, ACE, ACP6, MEGF10, SELL, CTRC, LCP1, KAZALD1, C9, APOC1, VMO1, COL5A1, KIR2DL3, MME, APOM, TPSAB1, CLEC4D, NAAA, ICAM5, FAP, CA5A, IL18, IL22RA1, DKKL1, GALNT5, OSMR, CPQ, LRRN1, CSPG4, ARSB, CDH17, FBLN2, AOC3, VSIG10, PHYKPL, CTSH, CGREF1, OBP2B, BPIFA2, DPEP1, HBZ, DXO, SIRPA, ADAMTSL5, CCN4, PNLIPRP1, BST1, IL6ST, ENPP7, CD27, OPLAH, PRR4

Column: 41588_2025_2421_MOESM2_ESM.xlsx-Supplementary_Table_12-Unnamed_1
Genes (268): CHIT1, PILRA, IL18R1, M6PR, ECHS1, PLA2G2A, NID1, SIGLEC8, COL5A1, CYB5R2, CPQ, GGT1, CD276, LRP11, IL7R, CCL14, SIRPB1, TLR1, PRG3, SCARF1, SELL, SIGLEC9, CDH6, CD33, BPIFB1, PON2, SIGLEC10, KEL, CTSB, EXTL1, CEACAM1, CGREF1, ABHD14B, SPINK4, LY6D, FCRL5, LCP1, PDCD6, PTGR1, TFPI, RETN, CPPED1, CCN3, F3, CD300C, COL2A1, BATF, ECHDC3, SIGLEC5, EGF, WFDC12, HSPB1, CPM, CDH23, RBP5, SHMT1, GALNT5, SLURP1, SGSH, ACE, CNDP1, PVR, CLEC4C, FOLR2, TNFRSF10B, ADGRG1, CLEC10A, DBH, HSD17B14, APOM, CRISP3, BPIFA2, CPXM1, PVALB, PDGFRB, CFHR4, DPEP1, CNTN2, COMT, ANG, CRISP2, CD27, TNFRSF10C, LILRB1, PXDNL, PHYKPL, ACY3, FCGR2B, CD6, CHL1, SERPINA5, MSMB, PEAR1, MMP3, APOBR, FCRL3, MAPKAPK2, ENPP7, RNASEH2A, PON3, UMOD, SEMA6C, SIRPA, CA6, FAM3B, FCAR, LRRC37A2, CA3, LILRB2, CD40, LBP, DLL1, QSOX1, CRYGD, LAMP3, GSTT2B, PI16, GNLY, NPHS1, HPCAL1, SPINT3, CA5A, GPC5, HIP1R, CELA2A, KLK7, MIA, PRR4, HYAL1, TNN, THY1, VIT, PM20D1, CCL3, DDC, SMPDL3A, COL28A1, LEFTY2, VSIG10, SCN4B, GGACT, ICAM5, FGFBP2, TACSTD2, CLEC5A, CNPY4, CD300LF, AOC3, APOC1, SERPINA12, SPINK5, OSMR, ADH1B, TREM2, LRRN1, LGALS8, APEX1, VTCN1, KLK12, SFTPD, GSTA1, CDH17, FUCA1, ADGRB3, CNTN3, SERPINA4, CXCL11, ENO2, QPCT, IL6R, PZP, ACRBP, F12, GAS6, WFIKKN1, NAPRT, PINLYP, ARSA, BLMH, CA13, LTA, SNX15, MBL2, ZP3, PGLYRP4, VEGFA, MEGF10, LECT2, FOLR3, FBLN2, PLB1, IL36R, GM2A, IL31RA, GC, KIR2DL3, PNLIPRP1, IL12RB1, TPSAB1, CCL16, CHI3L1, NID2, F7, PSAPL1, OLFM4, AMY2B, PDZD2, CST5, DXO, BST1, DKK4, CDCP1, TNFRSF19, GLRX, LAIR2, KAZALD1, CEACAM21, NAAA, AMY2A, TCN1, PAEP, SAA4, SERPINI2, CLEC6A, SERPINB8, PCDHB15, DOC2B, IL6ST, BTC, HDDC2, GBP4, FCRL2, FAP, IFNGR2, PADI4, CD300A, ITGA2, SCLY, GHR, CEACAM8, ENPP5, OBP2B, SLITRK6, PILRB, COMP, SNCG, RNASE10, CSTB, OSCAR, TPMT, VMO1, WIF1, MMP1, MLN, VSTM1, FCER2, LILRA2, IL22RA1, KYAT1, DTD1, FCGR3B, CD93, KLRD1, LHPP, ARSB, LILRA6, TNFRSF10A, CD55

Column: 41588_2025_2421_MOESM2_ESM.xlsx-Supplementary_Table_12-Unnamed_2
Genes (263): ADGRB3, HPCAL1, FCGR2B, CA6, ENPP5, PON3, APOBR, MIA, LTA, FCRL2, ADH1B, FOLR3, VEGFA, CGREF1, DBH, PSAPL1, GALNT5, CPPED1, PVR, PDGFRB, CLEC10A, LCP1, SAA4, CPQ, KLK12, ICAM5, TCN1, GAS6, CA3, ENPP7, SLURP1, TLR1, RBP5, ACRBP, CD40, RETN, GBP4, SERPINB8, IFNGR2, PADI4, FCER2, GSTA1, TNFRSF19, RNASEH2A, SERPINA5, HDDC2, TREM2, SGSH, MMP3, PRR4, CPXM1, ENO2, DLL1, APOM, COL5A1, SIGLEC8, GHR, PINLYP, ECHDC3, ECHS1, CHI3L1, CNPY4, CA13, SPINK5, SIGLEC10, ACY3, AMY2B, SEMA6C, PNLIPRP1, CSTB, CLEC6A, DOC2B, FAM3B, CD55, LRP11, ACE, VTCN1, TPSAB1, VMO1, F7, KYAT1, SERPINA12, RNASE10, KLK7, CELA2A, MLN, CLEC5A, AOC3, IL7R, OSCAR, SERPINA4, LBP, WFIKKN1, COMP, CEACAM21, LRRN1, BPIFA2, SPINT3, NID2, ANG, NAAA, GGT1, LILRB2, CRISP3, CD93, HSD17B14, SCN4B, SELL, DDC, NPHS1, SNCG, PM20D1, EGF, CD276, TNN, FAP, PCDHB15, FOLR2, F12, PLA2G2A, SCLY, BLMH, PRG3, THY1, TNFRSF10C, GSTT2B, GGACT, LAMP3, PI16, TACSTD2, EXTL1, LEFTY2, GPC5, MMP1, WFDC12, DPEP1, SNX15, CD300A, COMT, APEX1, OLFM4, PILRA, PHYKPL, OSMR, F3, GC, ITGA2, LHPP, FCAR, CLEC4C, M6PR, KEL, NID1, FCRL3, PEAR1, TPMT, CD27, CHIT1, GM2A, BTC, ARSB, CA5A, VSTM1, DKK4, WIF1, QPCT, NAPRT, ABHD14B, HSPB1, SPINK4, PGLYRP4, AMY2A, GLRX, BPIFB1, LILRA6, PZP, TFPI, BATF, CCN3, ADGRG1, SLITRK6, LRRC37A2, PDZD2, COL2A1, SIRPA, SIGLEC9, IL12RB1, PAEP, CNDP1, CNTN3, MBL2, CDCP1, IL6R, CD300C, CHL1, SMPDL3A, PON2, PILRB, DXO, PTGR1, CNTN2, CYB5R2, CEACAM1, HYAL1, MEGF10, LECT2, UMOD, BST1, FGFBP2, CFHR4, LILRA2, SHMT1, FCGR3B, LY6D, IL6ST, ARSA, HIP1R, SIRPB1, APOC1, COL28A1, SFTPD, KLRD1, VIT, FBLN2, OBP2B, SERPINI2, CD300LF, IL36R, VSIG10, LAIR2, MAPKAPK2, PXDNL, LGALS8, FUCA1, CEACAM8, PLB1, CD33, KAZALD1, ZP3, CRISP2, PVALB, CTSB, IL22RA1, LILRB1, CDH6, CPM, PDCD6, CDH17, DTD1, CD6, SCARF1, CRYGD, TNFRSF10B, CXCL11, TNFRSF10A, IL18R1, FCRL5, QSOX1, CDH23, GNLY, CST5, KIR2DL3, IL31RA

Column: 41588_2025_2421_MOESM2_ESM.xlsx-Supplementary_Table_13-Supplementray_13_Significant_MR_pQTLs_and_proteins_having_direct_association_with_T2D
Genes (5): TFPI, GHR, ADH1B, ACE, LTA

Column: 41588_2025_2421_MOESM2_ESM.xlsx-Supplementary_Table_15-Unnamed_1
Genes (320): ADH1B, VNN1, CHIT1, APOC1, QPCT, ASAH2, MLN, MUC2, PVR, LILRA6, CCL14, MSMB, SERPINA12, NAAA, HSD17B14, ACRBP, CEACAM8, KEL, LRIG1, FAM3B, CXCL11, PTGR1, CD109, GM2A, HYAL1, C1S, CCL16, ADGRG1, LGALS9, CD300A, CLEC4D, ALPP, PRG3, DLL1, NAPRT, LHPP, PSCA, APOM, LRRN1, IL7R, FOLR2, ECHS1, GHR, LAMP3, SIGLEC9, LAIR2, INSL3, TREM2, SCARF1, CELA2A, CD6, IL12RB1, CD300C, CSF2RB, CA6, PDZD2, OSCAR, IL6R, CHGB, PRR4, BTC, SIGLEC5, SNX15, CNTN2, PHYKPL, MBL2, LRG1, PLB1, F12, CD27, CCL8, KAZALD1, PADI4, RNASEH2A, HSPB1, CD93, TACSTD2, KLB, CD33, CPPED1, PI16, GNLY, DBH, HDDC2, OXT, EXTL1, SLIT2, LILRB1, CA13, ERBB2, DDC, ARSB, CHI3L1, TLR1, ENPP5, LECT2, CTRC, ABHD14B, F3, VSTM1, IL6ST, CEACAM1, RARRES1, FCRL5, PXDNL, KLK4, LILRA2, CFHR4, LILRB5, LGALS8, PNLIPRP1, FGFBP2, VIT, SELL, FCAR, SERPINI2, CHL1, CAPG, DKK4, MMP1, PON3, OBP2B, LRRC37A2, FAM3D, HBQ1, PSAPL1, CTSB, LRP11, FCRL2, SPINK2, DXO, CRISP3, HBZ, CST5, PILRA, DOC2B, CDCP1, BATF, LYZL2, OLFM4, SIGLEC8, KIRREL2, TPSAB1, KYAT1, IL36R, AMY2B, GGT1, SPARCL1, AOC3, PM20D1, TFPI, DTD1, TNFRSF10C, CNTN3, PCDHB15, ACY3, COMT, LEFTY2, CCN2, PAEP, COL2A1, CSTB, CD55, SPINK4, SH3BP1, PZP, KLK7, ZP3, WFDC12, M6PR, AMY2A, C1QTNF9, IL31RA, CDHR5, PINLYP, WFIKKN1, ICAM5, SPINK5, IL22RA1, SERPINA5, SAA4, COL28A1, PTPRH, SNCG, ARSA, QSOX1, SIRPB1, CD86, MEGF10, APEX1, MEP1B, CLEC4C, LY6D, IL18R1, SCN4B, SERPINA4, FBLN2, DPP7, VMO1, CTSC, PVALB, ACE, OSMR, PEAR1, FCGR2B, ENPP7, CTSH, SCLY, THY1, APOBR, EGF, WIF1, NCAM2, RNASET2, CCL24, LBP, UNC5D, MAPKAPK2, CCL15, SMPDL3A, TNFRSF10A, GSTA1, DKKL1, SIGLEC10, CPXM1, ADGRE1, PON2, KLRD1, FAP, ANG, CCN3, GGACT, CLPS, ORM1, SHMT1, ADGRB3, TREH, GSTT2B, COMP, IFNGR2, KLRF1, CLEC5A, C8B, FUCA1, CD276, PGLYRP4, TNN, CLEC10A, ADAMTSL5, CLEC12A, BST1, ADGRD1, ULBP2, CCN4, TNFRSF19, CRISP2, FOLR3, CEACAM21, SPINK6, TMPRSS15, MMP3, CTSS, SERPINB8, GC, CRYGD, KLK8, RBP5, UMOD, CDH17, CD40, CA3, TCN2, CPM, LCP1, PILRB, KIR3DL1, LCN15, ACP6, CRELD1, TCN1, ART3, SFTPD, ERBB4, SGSH, SLURP1, HPCAL1, F7, KLK12, CNDP1, FCRL3, LTA, FUT8, CD300LF, CDH23, CLEC6A, GBP4, GPC5, ENO2, PDGFRB, SLITRK6, CCL3, NPHS1, MIA, KIR2DL3, BLMH, RNASE10, PLA2G2A, SPINT3, CYB5R2, HGFAC, BTN3A2, GLRX, TNFRSF10B, PDCD6, CA5A, CNPY4, SIRPA, FCGR3B, CDH6, TPMT
